Gene lists read by software from the paper's tables and supplementary files (Rummagene). Names were converted to human gene symbols, whatever the organism studied; row order is not kept.

Genes (35): PTHLH, GLI2, FOXC1, HOXD11, GDF10, NKX3-2, FZD8, SOX5, SOX9, FGFRL1, SOX6, SOX8, ITGA10, NOG, HOXA13, PCDH8, FOXA3, SCRG1, SDC4, PTCH1, FOXP2, FZD9, CD44, WNT16, BMPR1B, FOXC2, GLI3, OPRK1, FOXP1, GLI1, FOXP4, FGFR2, HOXD10, PCDH10, GDF5
Column: main.nxml--Prechondrocytes_versus_Total_Limb_Cells_at_5_6_Weeks
Caption: endothelial cells, keratinocytes, mature chondrocytes, nerves, dermal fibroblasts, and other cell types (Figure 1C; **Table 1**)  Transcriptional Signatures of Cartilage Cells at Different Stages of Human DevelopmentGene SymbolITGA9GREM1CD59CD82CD164ITGB3ITGB1ITGA5CD276LIFRCD58CD55−19.3CD46CD73/NT5ECD44ICAM1Growth Factors/MorphogensDKK141.1NOGFGF13FSTGDF10GDF5PDGFCFGF7FGF9WNT5ADKK3BMP1BMP2TGFB1NGFBMP6TGFB2LIF

Genes (32): CD74, LEPR, PCDH10, PCDH9, PCDH18, CADM1, OPRK1, CD53, PCDH8, CD84, PTCH1, FZD4, CDH2, BMPR1B, CD248, ACVR2B, ITGB8, EGFR, CD200, NOTCH1, EPHA7, GABRB3, CD24, PCDHB16, CDH10, IL11RA, FZD2, EPHA4, PCDHB2, PCDHB10, CD151, ITGA4
Column: main.nxml--Unnamed_3

Genes (33): CD82, ICAM1, BMP6, FGF13, CD58, ITGB1, NGF, ITGA9, NOG, CD59, DKK3, LIFR, BMP1, DKK1, LIF, GREM1, TGFB1, FST, ITGA5, CD276, BMP2, FGF7, CD164, CD44, CD46, CD55, WNT5A, ITGB3, GDF5, GDF10, TGFB2, PDGFC, FGF9
Column: main.nxml--Unnamed_6

Genes (274): EFEMP1, PFKP, SLC47A1, ARHGEF26, SFXN3, SDC4, KCNS1, CYP26B1, PLCD4, ZNF479, ADCY2, SHISA9, CTH, ATP6V0A4, RASSF6, HOXD13, NFIC, CDC50B, B4GALNT3, PLCE1, ATP8B2, CCN1, PRDM16, FOXP2, BARX1, MECOM, CCL28, BCL2, AOPEP, CHST9, CARMIL1, ABTB2, SOX8, GRK5, HS3ST1, LRIG3, GLI2, AIF1L, HOXD11, EDIL3, SIGLEC15, SLC16A3, SLC25A33, CHST11, SOX4, NAA15, SPSB4, FAM186A, CXCL11, POTEM, ISM1, IL16, GLI3, FOXA3, TSC22D1, CYTL1, HS3ST3A1, TRIM4, DOCK11, PYGL, COLGALT2, DENND1B, SFTPB, KCNJ13, FGFBP1, COL4A3, SUSD5, TIAM1, CCDC88A, PRR16, WSCD2, CUX1, FLNB, RASEF, LOXL1, ENHO, ABTB3, UNC5C, SOX9, MS4A5, PMP22, PRKCA, NDRG2, KANK1, SLC9B1, SCML4, SLC25A16, SORBS2, ECRG4, HHIP, LTBP3, C12orf60, FZD9, LOXL3, DUSP9, FBLN7, NCKAP5, LHX9, PRELP, RNF144B, PCDH10, CALML4, LRAT, MATN4, SYNPO, TSPO, EVA1A, ANKH, PROP1, OLFM4, ANKDD1A, ETV5, YPEL2, FZD8, PRKCD, SPTBN1, OPRK1, TCF7L1, GLCCI1, GALNT15, SCD5, SPOCK3, CPED1, PIEZO2, NEBL, SYNM, KCNQ5, GAL3ST1, HK2, ABCA5, PCDH8, NT5DC3, JUN, RAB11FIP4, CD44, TNS2, EPB41L2, WNK4, PAPSS2, C1GALT1, RDH10, WFDC2, RAP1GAP2, FRMPD4, RNF145, NMU, ASTN2, COL27A1, FOXP1, DENND3, EOMES, RFLNA, WNT16, MDFIC, CTHRC1, ANKRD28, PCOLCE2, PLXNB1, MANBA, NKX3-2, HOXA13, GLI1, FCRL4, STEAP1, FOXC2, DISP1, DHRS3, STK38L, SULF1, RUNX3, GCNT1, JDP2, DIO2, LIX1, FOXC1, SEMA6A, CHI3L1, SCRG1, PLEKHH2, B3GNT7, BMPR1B, CHRDL1, SLC16A4, JADE2, SMOC1, C1QL1, HOXD10, ARSI, RHOBTB3, TNFAIP8, MYLK, ITGA10, GPC6, FGFR2, PTHLH, NFATC2, TMEM51, NOG, LMCD1, FIBIN, COL8A2, VEGFD, CSPG4, KLF15, TMTC1, TSPAN12, EPHA5, PRSS33, SCARB1, TRPS1, TIAM2, GALNT5, CHRDL2, TCEAL2, CDC42EP3, PLAC1, DES, FRMD3, SIX2, ADGRG6, NFATC1, FGFRL1, MSI2, SOX5, GDF10, CREB5, SIPA1L1, CREB3L2, BOK, SLC4A4, MIA, C16orf89, PEG3, ARNT2, ERG, SORBS1, MYO1D, KIAA1210, NPAT, ENPP1, OBSL1, COL9A1, EPS8L2, SPDYE1, NRTN, CMTM5, SH3GL3, SLC15A1, WWP2, ZNF365, FOXP4, TM4SF1, CNKSR3, GDF5, LRTM3, SNED1, COL9A2, PTCH1, COL9A3, LECT2, PFKFB3, SOX6, PLSCR1, PRKD1, PDPN, CPE, AUTS2, N4BP2L1, IGSF11, PAM, CNMD, PRICKLE1, IRX1, BGN
Column: mmc2.xls-PC_vs_TLC_at_15fd-p005-585_gen-Gene_Symbol
Caption: (Figure 1C; Table 1). Many of the genes enriched in human prechondrocytes (Table 1A; **Table S1**)  Table S1. Genetic Signatures of Prechondrocyte versus Total Limb Cells at 6 Weeks of Development, Related to Figure 1

Paper: PMC3871393
